Paper: PMC13795192
Source: Rummagene, which extracts columns of genes from supplementary tables. Genes are given as human symbols even where the study used another organism, and not in the table's order.

Column: crc-26-0077_supplementary_table_s2_suppst2.xlsx-Sheet1-Unnamed_5
Genes (61): ZFP36L1 XPO1 BTG2 IKZF1 CASP8 DDX3X ARID5B PTPRT KLHL6 IGF1R PRKN LTB PTPN1 EP300 TP53 JAK1 NFKB2 KMT2D RHOA UBE2A CCND3 KLF2 NFKBIA POLE PAX5 SPEN CD83 IRF8 CHD4 CD58 CREBBP IKZF3 PIK3CD NFKBIE XBP1 ARID1A SGK1 EZH2 B2M SOCS1 DTX1 IGLL5 JAK3 IRF4 GNA13 STAT5B PRKDC BCL7A PIM1 P2RY8 BCL6 CIITA TNFAIP3 STAT6 NCOR2 RB1 PTEN TBL1XR1 ATM MCL1 BTG1

Column: crc-26-0077_supplementary_table_s6_suppst6.xlsx-Sheet1-Supplementary_Table_S6_Log2-normalized_gene_expression_of_genes_composing_the_PMBL_vs_DLBCL_gene_expression_signature
Genes (251): MGAT5 RAPGEF5 KAT6A PATL2 NT5DC2 CR2 NMB H4C1 H3C12 ZPR1 UCKL1 SS18L2 PLXNC1 ATG4B COPS6 OCIAD2 CATSPERE KLF12 IPO9 H2BC13 MCM2 LTBP1 ACAP2 DRG2 PRKACB NDUFAF6 MGMT SNX30 URI1 RC3H1 ZFAT UBA52 GPI CEP126 APPL1 GLYR1 NDUFB2 TIAM2 SLC35D1 CNST IKZF1 NUP133 TRIM28 KYNU RGS9 SNX25 SLC4A1AP SHMT1 BATF BLNK LBR SHMT2 PPP1R13B TTC3 IFIH1 NEK9 ELAC2 NCF2 EPSTI1 DHX33 NDUFS2 SLAMF1 ILF2 SMARCA2 SUGCT BCL2L1 RUVBL2 EMB RANGRF RRP12 DNAJA1 IMPDH1 AMOT OSBPL10 STAU2 HGSNAT PKP4 SLC25A27 IPO4 DDX60 HERC5 TNFAIP3 PARP9 ADPGK ETFA EIF2AK2 CCNF BPTF XAF1 MAP3K1 SLC36A4 PLEKHA2 SH3BP5 KATNAL2 LRRFIP1 P2RX5 CRCP PES1 RALGPS2 H2BC17 USP53 ERP29 CLIP2 PPP1CA VEZT TFDP1 SCRN1 ZNF772 IL13RA1 ACACA URGCP MFNG POC1A CLEC17A MPI RIGI LONP1 PRPF19 STK17A CDCA5 ACLY ITPA MX1 FAR1 ATE1 SNU13 CHMP7 RAB6B TNKS PIM2 IL16 MME CUX1 SFXN1 NFATC2IP IRF1 SARS2 FOXP1 LAX1 FAS ERCC2 KLHL14 ZNF12 SPIB ANKRD16 SORL1 IRF7 BICD1 UBALD2 RAPGEF6 MRPL2 CDK13 CHCHD2 TDRD7 MMS19 SMPD4 SANBR MTG1 SLC12A2 THOC5 KPNA1 PTBP1 PARP14 CYTH3 MLX KCNMA1 RUVBL1 RAC2 AFF3 MTURN H1-5 BCL2 JAK2 MAT2A RALGAPB ALDH6A1 CLPP PDCD1LG2 STAT1 EXOSC1 PLGRKT HDAC3 OAS3 SERPINA9 EXOC6B CARD11 HSDL2 GTF3C2 COCH NCAPH2 H4C13 ACAD9 ADAR PDLIM1 ZNF652 PSMD3 ALKBH5 MALT1 EIF4A1 TRIM36 SCAF4 CD200 EFTUD2 SNRPD2 POU2F2 TAP2 CACNA2D3 EHD1 LRSAM1 DCPS FDPS MGAT4B DTYMK DENND4A HLA-DOB SND1 UBE2M NBEA TIMM50 IAH1 SLC35F5 H4C12 ANKRD27 NFIA CARF IKBKE ZNF552 OTUB1 PTK2 BBX ECHS1 RPRD2 TSN VASH2 USF1 TNFRSF14 STK25 BATF3 FKBP15 LY86 RAP1A ARIH2 CCL17 ASL AKT2 METTL17 CLN6 SEC24C TRUB2 CASP2 IFI44L

Column: crc-26-0077_supplementary_table_s6_suppst6.xlsx-Sheet1-Unnamed_1
Genes (252): MRPL2 ITPA H4C1 EIF4A1 PLXNC1 MX1 PDLIM1 OAS3 RUVBL2 HDAC3 SNX30 KYNU ADAR LONP1 PARP9 FDPS USF1 LY86 OTUB1 PTK2 IKZF1 MAT2A ETFA PTBP1 CARD11 THOC5 CNST SCRN1 PLEKHA2 IKBKE MALT1 HLA-DOB SLC36A4 GLYR1 PKP4 HSDL2 H3C12 TRIM28 ZNF652 SPIB PDCD1LG2 NUP133 IFI44L RGS9 CCNF ACAD9 PIM2 BCL2L1 IMPDH1 GPI RAPGEF6 DDX60 ZNF12 LBR COPS6 EFTUD2 BCL2 VASH2 IRF7 CLIP2 RC3H1 BPTF CATSPERE H1-5 CARF IFIH1 BICD1 SERPINA9 RAP1A DTYMK PRKACB ANKRD27 NDUFB2 SH3BP5 CR2 SLC35D1 UCKL1 SHMT2 DRG2 CUX1 ACACA ZPR1 SND1 OSBPL10 EXOSC1 MGAT5 CHCHD2 RAPGEF5 FAR1 BATF3 LRSAM1 SHMT1 HERC5 MFNG TFDP1 CRCP TNFAIP3 DHX33 IPO9 DENND4A NDUFAF6 ADPGK APPL1 KPNA1 SFXN1 SANBR IRF1 ANKRD16 SCAF4 ERCC2 SUGCT ACAP2 TNKS IAH1 MTURN CYTH3 TIMM50 MGMT CDCA5 MTG1 TCL1A ATE1 ASL SLC12A2 POU2F2 NEK9 P2RX5 PLGRKT COCH MMS19 HGSNAT PATL2 URGCP ZFAT GTF3C2 ZNF552 MPI TRUB2 PPP1CA ILF2 SLC25A27 SS18L2 SNRPD2 ARIH2 EXOC6B IL16 SMARCA2 BBX IL13RA1 LAX1 CACNA2D3 USP53 SNX25 ZNF772 OCIAD2 SARS2 TNFRSF14 SORL1 STK25 NCF2 STAT1 ECHS1 XAF1 RUVBL1 TAP2 KCNMA1 ERP29 KAT6A KATNAL2 MGAT4B CLEC17A PARP14 SLC35F5 DCPS PRPF19 ALDH6A1 URI1 BLNK NCAPH2 NFIA RAC2 EIF2AK2 CLN6 PPP1R13B H4C13 CDK13 BATF CCL17 METTL17 UBALD2 SLAMF1 RPRD2 POC1A KLF12 ELAC2 FAS NDUFS2 MME ACLY STAU2 RIGI KLHL14 ATG4B IPO4 STK17A RANGRF NT5DC2 SNU13 AFF3 NBEA CEP126 AKT2 RALGAPB TRIM36 RALGPS2 EMB LTBP1 ALKBH5 MCM2 EPSTI1 MAP3K1 RRP12 FOXP1 SEC24C CASP2 H2BC17 TTC3 TIAM2 CLPP MLX LRRFIP1 CHMP7 AMOT TDRD7 UBE2M SMPD4 TSN JAK2 H4C12 NFATC2IP DNAJA1 UBA52 NMB CD200 PSMD3 FKBP15 SLC4A1AP EHD1 RAB6B PES1 VEZT H2BC13

Column: crc-26-0077_supplementary_table_s7_suppst7.xlsx-Sheet1-Unnamed_1
Genes (16): SF3B1 CD274 ASAP1 TAP2 MAPKAPK5 SLCO5A1 RNF138 CHFR IL21R BCR LPP B2M SPTAN1 ARL17A CIITA PDIA3

Column: crc-26-0077_supplementary_table_s7_suppst7.xlsx-Sheet1-Unnamed_2
Genes (17): WDR76 SPTBN5 VPS52 ZFTRAF1 IL4R ABL1 GGA3 SULF1 RNF125 SCAP ACAD10 GOLGA3 CCDC88C KANSL1 BCL6 NTNG2 CCDC88A
